Paper: PMC6242375
Source: Rummagene, which extracts columns of genes from supplementary tables. Genes are given as human symbols even where the study used another organism, and not in the table's order.

Column: pone.0207671.s002.docx-0-Gene
Caption: extreme MAF values as well as the exact delta values are given in the **S2 Table**  Populations with maximal and minimal minor allele frequencies (MAF) values for the selected 95 ADME core genes’ loci.The list is ordered by decreasing delta values (difference between maximal and minimal MAF).(DOCX)  Click here for additional data file
Genes (31): ABCB1, ABCC2, ABCG2, CYP1A1, CYP1A2, CYP2A6, CYP2B6, CYP2C19, CYP2C8, CYP2C9, CYP2D6, CYP2E1, CYP3A4, CYP3A5, DPYD, GSTP1, NAT1, NAT2, SLC15A2, SLC22A1, SLC22A2, SLC22A6, SLCO1B1, SLCO1B3, SULT1A1, TPMT, UGT1A1, UGT1A9, UGT2B15, UGT2B7, VKORC1
